Paper: PMC12432678
Gene lists read by software from the paper's tables and supplementary files (Rummagene). Names were converted to human gene symbols, whatever the organism studied; row order is not kept.

Column: TAN-106-e70387-s001.xlsx-Sheet1-Unnamed_1
Genes (11): HLA-A, HLA-B, HLA-C, HLA-DPA1, HLA-DPB1, HLA-DQA1, HLA-DQB1, HLA-DRB1, HLA-DRB3, HLA-DRB4, HLA-DRB5
